Source: Rummagene, which extracts columns of genes from supplementary tables. Genes are given as human symbols even where the study used another organism, and not in the table's order.

Genes (19): CREB1, HIGD2A, SLC2A3, GAA, ADM, NDST1, NFIL3, SIAH2, MYH9, DUSP1, SAP30, FOS, RRAGD, GLRX, HK2, BNIP3L, HIF1A, WSB1, IRS2
Column: 41598_2023_Article_37753.pdf-2-Gene

Genes (41): ARNT, TNF, HIGD1A, SLC2A1, EGLN2, HILPDA, NOS1, BNIP3, PDK1, EGLN1, VEGFA, HIF1AN, CREB1, HIGD2B, SETD2, VHL, IGF1, CASP9, HIGD1C, DDIT4, CA9, HIGD2A, EGLN3, HIGD1B, HIF3A, FOS, P4HTM, CITED2, EPO, MTOR, EDN1, TP53, CTNNB1, BCL2, EPAS1, EP300, CASP3, IL6, HIF1A, HYOU1, COL1A1
Column: 41598_2023_37753_MOESM1_ESM.xlsx-Sheet1-Supplemental_Table_1_Hypoxia_related_genes_in_Genecards_and_MsigDB_databases
Caption: In addition, 259 hypoxia-related genes were obtained according to the Molecular Signature database**1**  Supplementary Table 1

Genes (200): CHST3, PGAM2, AMPD3, EFNA1, SRPX, SDC2, KDM3A, PLIN2, FBP1, PAM, EFNA3, FOS, BNIP3L, VHL, DDIT4, NOCT, ZNF292, ISG20, TPI1, IER3, KIF5A, KLHL24, CAV1, NCAN, HACL2, PYGM, CASP6, LARGE1, LDHA, P4HA2, MXI1, PIM1, LOX, SCARB1, SERPINE1, PGM1, ACKR3, TIPARP, LDHC, SULT2B1, ZFP36, NFIL3, ANKZF1, TGM2, MAP3K1, SDC3, AK4, CITED2, SAP30, NDST2, HK2, P4HA1, GCNT2, FOXO3, FOSL2, TPST2, MYH9, SLC25A1, RORA, SELENBP1, BCL2, AKAP12, JUN, S100A4, TGFBI, MT1E, PFKFB3, DUSP1, PRDX5, KLF6, EDN2, TNFAIP3, CCN1, NAGK, CCNG2, CXCR4, PFKP, GPC1, GPC3, CDKN1A, CP, STBD1, PKLR, F3, RRAGD, NEDD4L, DPYSL4, INHA, FAM162A, TMEM45A, GYS1, HDLBP, TPBG, EXT1, IDS, LALBA, IGFBP1, PGF, KDELR3, EGFR, GBE1, PDGFB, TES, GAPDH, HK1, ANGPTL4, NR3C1, ERRFI1, XPNPEP1, PLAUR, ALDOB, DTNA, ADM, ENO2, ADORA2B, PDK1, B3GALT6, BHLHE40, HAS1, TGFB3, UGP2, CA12, CDKN1B, TPD52, CCN5, ETS1, ALDOA, SLC6A6, NDST1, PFKL, MIF, STC2, ENO1, GLRX, GALK1, HOXB9, IL6, NDRG1, PRKCA, PHKG1, ANXA2, CHST2, GPI, MT2A, SLC2A1, SLC2A5, GRHPR, PKP1, IRS2, PPFIA4, KLF7, HEXA, CAVIN3, CCN2, GAA, GAPDHS, LXN, BCAN, BRS3, GCK, PGK1, WSB1, STC1, PCK1, PPARGC1A, MAFF, RBPJ, JMJD6, SIAH2, PDK3, PNRC1, BGN, CSRP2, HMOX1, ERO1A, PLAC8, ATP7A, HS3ST1, VEGFA, PPP1R15A, PGM2, CAVIN1, ATF3, SDC4, PPP1R3C, IGFBP3, VLDLR, SLC2A3, COL5A1, CDKN1C, DCN, ENO3, DDIT3, B4GALNT2, BTG1, SLC37A4, TKTL1, HSPA5, GPC4, ALDOC
Column: 41598_2023_37753_MOESM1_ESM.xlsx-Sheet1-Unnamed_1
Caption: In addition, 259 hypoxia-related genes were obtained according to the Molecular Signature database**1**  Supplementary Table 1

Paper: PMC10310769
